Paper: PMC9886283 (part 21 of 238)
Gene lists read by software from the paper's tables and supplementary files (Rummagene). Names were converted to human gene symbols, whatever the organism studied; row order is not kept.

Column: Table1.XLSX-target_module_up_symbol-Unnamed_194
Caption: Click here for additional data file
Genes (2462): AAK1 AAMDC AARS1 AASDHPPT ABCA1 ABCB6 ABCC9 ABCD1 ABCE1 ABCG1 ABHD3 ABHD4 ABHD6 ABI2 ACACA ACAD10 ACAN ACAT1 ACBD3 ACKR4 ACOT11 ACP5 ACP6 ACSL3 ACTB ACTL6B ACTR10 ACTR6 ACVR2A ACVRL1 ACYP1 ACYP2 ADAM10 ADAM11 ADAM12 ADAM23 ADAM30 ADAMTS6 ADARB2 ADCY2 ADCY3 ADCY8 ADCY9 ADGRA2 ADGRB2 ADGRB3 ADGRE5 ADGRG1 ADM2 ADO ADORA1 ADORA2B ADORA3 ADRB1 ADRB2 ADTRP AEBP1 AFF4 AFG3L2 AGFG2 AGL AGO2 AGO3 AGPAT4 AGR2 AHI1 AHSA1 AK5 AKAP10 AKAP5 AKAP6 AKAP7 AKAP8 AKR1A1 AKR1B1 AKR1C2 AKR1C3 AKT1 ALAD ALDH18A1 ALDH1A3 ALDH1B1 ALDH3B1 ALDH3B2 ALDOA ALDOC ALG12 ALG8 ALOXE3 ALPK1 ALS2CL AMDHD2 AMMECR1 AMOT AMPD2 ANAPC1 ANAPC13 ANAPC5 ANG ANGPTL2 ANGPTL4 ANKH ANKHD1 ANKRD10 ANKRD11 ANKRD46 ANKRD49 ANKS1A ANO10 ANO2 ANOS1 ANP32B ANP32E ANXA7 ANXA9 AOC2 AP1G1 AP2S1 AP3B1 APBA2 APBB3 APC APEH APOBEC2 APOL3 APOL6 APPL2 ARAF AREL1 ARF3 ARF5 ARFGAP3 ARFIP2 ARG1 ARHGAP1 ARHGAP19 ARHGEF1 ARHGEF17 ARHGEF28 ARHGEF6 ARID3B ARID5A ARID5B ARIH2 ARK2N ARL1 ARL2 ARL4C ARL6IP1 ARL6IP5 ARMC8 ARMCX3 ARMCX4 ARMH3 ARNT ARPC3 ARPP19 ASAP3 ASB7 ASCC3 ASF1B ASIC2 ASNS ASNSD1 ASTN1 ASXL1 ATAD2 ATAD3A ATF3 ATF5 ATG2A ATG9A ATIC ATP10A ATP10B ATP13A1 ATP1B3 ATP5MC1 ATP5MC2 ATP6AP1 ATP6V0A2 ATP6V0E1 ATP6V1C1 ATP6V1E1 ATP6V1H ATP7A ATR ATRAID ATXN2L AUH AURKA AUTS2 AVPI1 AVPR1A AXIN1 AZI2 B2M B3GALT2 B3GALT4 B3GNT3 B3GNT4 B4GALNT1 B4GAT1 B9D1 BACE1 BACH1 BAG2 BANF1 BATF3 BAZ1B BBC3 BBS7 BBS9 BBX BCAN BCAP29 BCL11A BCL2A1 BCL7B BCLAF1 BEAN1 BECN1 BFSP1 BGN BICDL1 BICRA BIRC5 BLCAP BLK BLMH BLNK BLVRB BLZF1 BMP2K BMS1 BNC1 BNIP3 BOLA1 BRAF BRCA1 BRD1 BRD8 BRSK2 BRWD1 BSDC1 BTD BTG2 BUB1B BUB3 BUD23 BZW1 BZW2 C11orf68 C12orf43 C14orf132 C14orf93 C1QA C1QTNF1 C1orf115 C1orf159 C1orf174 C1orf50 C2 C2CD2L C2orf72 C3AR1 C3orf18 C6orf47 C6orf62 CA12 CA4 CA5B CA6 CAB39 CACNA1I CACNB4 CACNG2 CACNG3 CACYBP CALCOCO1 CALCOCO2 CALM3 CALU CALY CAMK1D CAMK1G CAMK2A CAMSAP1 CAP1 CAPN1 CAPN11 CAPN5 CAPN7 CARM1 CASK CASP1 CASP10 CASP2 CASP3 CASP4 CASP5 CASP6 CASP7 CASP9 CAV1 CAVIN1 CBLB CBR1 CBX7 CBX8 CC2D1A CCDC170 CCDC177 CCDC57 CCDC69 CCDC88C CCDC93 CCL11 CCL13 CCN1 CCNA1 CCNA2 CCNF CCNT1 CCR4 CCT3 CCT4 CCT7 CD151 CD19 CD1E CD209 CD22 CD28 CD34 CD46 CD53 CD58 CD79B CD93 CDC123 CDC25A CDC27 CDC40 CDC50A CDC6 CDCA3 CDCP1 CDH13 CDH2 CDH20 CDH5 CDIP1 CDIPT CDK20 CDK3 CDK4 CDK5 CDK6 CDKL2 CDKL3 CDKN2D CDS1 CDT1 CDYL CELF1 CELSR1 CEND1 CENPM CENPQ CEP104 CEP63 CEP70 CEP83 CEP97 CERK CERS2 CERT1 CES1 CFAP410 CFAP46 CFD CFH CFP CHAF1A CHD1L CHD5 CHEK1 CHEK2 CHFR CHKB CHMP6 CHMP7 CHN1 CHN2 CHPF2 CHPT1 CHST10 CHST8 CIAO3 CIB1 CIB2 CIC CIDEA CIRBP CIRSR CKAP5 CLCC1 CLDND1 CLEC11A CLEC3B CLIC1 CLIP3 CLK3 CLP1 CLPB CLPP CLPX CLTA CLTCL1 CMC2 CMPK1 CMTM6 CNIH1 CNOT1 CNOT7 CNOT9 CNP CNTRL COIL COL15A1 COL9A1 COLEC12 COLGALT1 COLQ COMMD3 COPB1 COPB2 COPG1 COPS4 COPS7A COPS7B COPS8 COPZ1 COQ3 CORO1C CORO2A CORT COX15 COX6A1 COX7A1 COX7A2L COX7B CPA4 CPLANE1 CPSF6 CPVL CRADD CRCP CREB3 CREB3L2 CREM CRIP1 CRIPT CROCC CSE1L CSF3R CSGALNACT1 CSGALNACT2 CSK CSNK1G1 CSNK1G2 CSNK2A1 CSRNP2 CSRP2 CST3 CSTA CSTF1 CTC1 CTDSP1 CTNNAL1 CTNS CTPS1 CTR9 CTSA CTSK CUL1 CUL3 CUL4B CXCL3 CXCR4 CYB5R1 CYB5R2 CYB5R3 CYBA CYLD CYP27B1 CYP2E1 CYP4F11 CYP7A1 CYTH1 CYTH2 CZIB DACT1 DAG1 DAGLA DALRD3 DAP DARS1 DARS2 DAXX DBI DCAF4 DCK DCLK2 DCLRE1A DCN DCP1A DCX DDO DDX11 DDX18 DDX39A DDX42 DDX46 DDX56 DECR1 DEDD DEFB1 DEK DELE1 DENND2D DENND4B DENR DFFA DGAT1 DGCR8 DGKG DGKI DHCR7 DHDDS DHRS1 DHX30 DHX8 DIO1 DIO3 DIP2C DIPK2B DKC1 DLC1 DLG3 DLGAP5 DMAC2L DMPK DNAAF11 DNAAF5 DNAH17 DNAH6 DNAI4 DNAI7 DNAJB1 DNAJB5 DNAJB9 DNAJC11 DNAJC15 DNAJC24 DNAJC3 DNAJC7 DNAJC9 DNMT1 DNMT3A DNMT3B DNPEP DOCK4 DOK2 DOLK DOP1A DOP1B DPF2 DPH2 DPH5 DPYD DRC11 DRC3 DRC9 DSCC1 DSG1 DSTN DSTYK DTL DTX3 DTYMK DUSP26 DUSP6 DYNC1H1 DYNC1I2 DYNC2I1 DYNC2LI1 DYRK3 E2F2 E2F4 E2F5 E4F1 ECD ECHDC1 ECHS1 ECI2 EDC3 EDEM1 EDNRA EED EEF1D EFCAB11 EFCAB14 EFCC1 EFEMP2 EFNB1 EFNB3 EFR3A EGF EGFL6 EGFR EGR2 EGR4 EHBP1 EHD2 EHMT2 EIF1 EIF1B EIF2AK3 EIF2B2 EIF2S1 EIF3B EIF3F EIF3K EIF3L EIF3M EIF4A3 EIF4EBP1 EIF4G3 EIF5 EIPR1 ELAVL1 ELK3 ELMO1 ELMO3 ELOVL6 ELSPBP1 EMC2 EMC7 EMCN EML1 EML2 EMP1 EMP3 ENAH ENC1 ENO3 ENOSF1 ENPP1 ENPP4 ENTPD7 ENTR1 ENTREP1 EOGT EOLA2 EPAS1 EPB41L1 EPB41L2 EPCAM EPHA4 EPHB3 EPHB4 EPOR EPS8L1 EPS8L2 ERAL1 ERAP2 ERBB3 ERO1A ERO1B ERP29 ERP44 ESM1 ESR2 ESRP1 ESRP2 ETV1 ETV3 ETV6 EVC EVI2A EVI5 EVL EXOC7 EXOSC10 EXOSC2 EXOSC4 EXOSC7 EXOSC8 EXOSC9 EZH1 F10 F2R FABP5 FADS1 FADS2 FAM107A FAM114A1 FAM131A FAM13A FAM171A1 FAM184A FAM8A1 FAS FAXDC2 FBN2 FBXL12 FBXO11 FBXO41 FBXW4 FCHO1 FDXR FEN1 FERMT2 FEZ2 FGD6 FGF5 FGFR2 FGFR4 FGL2 FHL2 FHL3 FHL5 FHOD3 FICD FJX1 FKBP10 FKBP14 FKBP1B FKBP3 FKBP8 FKBPL FKRP FKTN FMO1 FN3KRP FNBP1 FNBP4 FNDC3A FNTA FOSB FOSL1 FOXC2 FOXI1 FOXJ3 FOXM1 FOXN3 FOXO3 FOXO4 FPGS FRAT1 FRMPD4 FRS3 FRY FRYL FTL FUBP1 FUCA1 FUS FUT1 FUT3 FUT9 FYCO1 FZD1 FZD7 GAB1 GAB2 GABARAPL2 GABPB1 GABRA3 GABRA4 GABRB1 GABRD GABRG2 GAD1 GADD45A GADD45GIP1 GAL3ST4 GALNT1 GALNT11 GALNT12 GALNT7 GALT GAN GAR1 GAREM1 GARRE1 GART GASK1B GATA3 GATAD1 GBP2 GCA GCAT GCK GCKR GCLC GCNT1 GCNT3 GDAP1L1 GDAP2 GDI1 GDI2 GDPD2 GDPD3 GDPD5 GEM GEMIN2 GET1 GFOD1 GFOD2 GFPT1 GGNBP2 GID4 GIPC1 GJA5 GK GLB1 GLOD4 GLRX GM2A GMDS GMEB2 GMIP GNA13 GNA15 GNAI1 GNAI2 GNAL GNB5 GNG11 GNG3 GNG4 GNPDA1 GOLGA3 GOLGA4 GOLGA8A GOLGA8H GOLGB1 GOLPH3L GORASP2 GOT1 GPATCH1 GPATCH2 GPATCH8 GPC1 GPD1L GPER1 GPKOW GPN3 GPR153 GPR161 GPR162 GPR176 GPR19 GPR3 GPR37L1 GPR4 GPR63 GPR87 GPX1 GPX3 GRAMD1B GRAP GRAP2 GRB2 GREM1 GREM2 GRIK1 GRIK2 GRIK4 GRIN2C GRK4 GRM3 GRM5 GRP GRSF1 GSDME GSS GSTK1 GSTM4 GTF2B GTF2H5 GTF3A GTF3C1 GTPBP1 GTPBP4 GTSE1 GUF1 GYG1 GZMM H2AC6 H2AC8 H2AZ1 H2BC21 H2BC5 HAAO HAND2 HAS1 HAUS4 HBB HBP1 HCFC1R1 HCFC2 HDAC2 HDAC7 HECTD3 HERPUD1 HEXA HGD HHAT HIBCH HIGD1A HJURP HK1 HK2 HLA-DPB1 HLA-DRA HLA-DRB1 HLTF HMG20A HMGA2 HMGB3 HMGCS1 HMGN1 HMGN3 HMOX1 HNRNPA1 HNRNPA2B1 HNRNPA3 HNRNPAB HNRNPD HNRNPF HNRNPUL1 HOPX HOXA6 HOXB5 HOXC13 HOXC6 HPCA HPCAL4 HPD HPF1 HPSE HPSE2 HRH3 HROB HS2ST1 HSBP1 HSD11B2 HSD17B11 HSD17B14 HSD17B4 HSD17B6 HSPA4 HSPA9 HSPB3 HSPBP1 HTATIP2 HTATSF1 HTR1E HTR2A HUWE1 HYOU1 IARS1 IBTK ICA1 ICAM1 ICAM3 ICAM5 ID2 IDH2 IDI1 IDS IFIH1 IFIT2 IFITM1 IFRD1 IFRD2 IFT122 IFT22 IFT25 IGBP1 IGF1R IGHMBP2 IGSF1 IKBKB IKBKE IKZF2 IKZF3 IKZF5 IL1B IL1RN IL27RA IL2RG IL32 IL36G IL36R IL6R IL6ST ILKAP IMP3 IMPDH1 IMPDH2 ING1 INKA2 INO80B INPP4B INPPL1 INSIG2 INSM1 INVS IPO5 IPO7 IQSEC2 IQSEC3 IRAK4 IRF6 IRF9 IRX4 IRX5 ISG15 IST1 ITFG1 ITGA1 ITGA4 ITGAE ITGAV ITGB1BP1 ITGB2 ITGB3 ITGB3BP ITGB5 ITIH3 ITPKC ITSN2 IVD JADE1 JADE2 JHY JMJD1C JPH2 JUND KALRN KANK3 KARS1 KAT2A KAT2B KATNB1 KCMF1 KCNA1 KCNA5 KCNAB2 KCNAB3 KCNB1 KCNC1 KCNH2 KCNH6 KCNJ10 KCNJ2 KCNJ3 KCNJ4 KCNJ6 KCNMB3 KCNN2 KCNN3 KCNQ2 KCNV1 KCTD12 KCTD15 KCTD17 KCTD7 KDM3A KDM4C KDM4D KDM5A KDM6B KDR KHDRBS2 KHNYN KIAA0753 KIAA1549L KIF11 KIF14 KIF15 KIF17 KIF1A KIF1B KIF20A KIF21B KIF2C KIRREL1 KL KLF3 KLF4 KLF6 KLHDC3 KLHL7 KLKB1 KNOP1 KPNA1 KPNA2 KRCC1 KRT1 KRT10 KRT14 KRT31 KRT32 KRT9 KTN1 KYAT1 L3MBTL1 LAD1 LAMA5 LAMC1 LAMP2 LAMTOR5 LAP3 LARP1 LARP4 LARP6 LATS1 LBH LBP LCOR LDAF1 LDB3 LDOC1 LFNG LGALSL LGMN LHCGR LIG1 LIG4 LILRA3 LIMD2 LIMS1 LIN37 LINS1 LMAN2 LMCD1 LNPEP LONRF3 LPAR3 LPAR6 LPCAT1 LPGAT1 LRCH3 LRRC20 LRRC59 LRRFIP2 LRRN2 LSM14B LSM3 LSM6 LSM7 LST1 LTB LTBP1 LTBP4 LTF LY6G6C LY6H LY75 LYPLA2 LYRM1 LYRM2 LYRM4 LYZ MAB21L1 MACO1 MACROD1 MACROH2A1 MAD2L1 MAFF MAGED1 MAGED2 MAGI2 MAK MAK16 MAL MALL MAN1A1 MAN2A2 MANEA MAOB MAP1LC3B MAP2K3 MAP2K5 MAP2K7 MAP3K11 MAP3K13 MAP3K4 MAP3K7 MAP3K7CL MAP4K3 MAPK10 MAPK7 MAPK8IP2 MAPKAPK2 MAPKAPK5 MARCKSL1 MAST2 MATK MBNL2 MBNL3 MBTPS1 MC4R MCC MCCC2 MCM5 MCOLN1 MCTS1 MCUR1 MDH1 MDH2 ME2 ME3 MEAF6 MECP2 MED1 MED12 MED17 MED20 MED22 MED28 MED8 MED9 MEF2C MELK MEPCE MERTK MET METTL22 METTL2B METTL4 MFHAS1 MFN1 MFN2 MGAT2 MGAT3 MGAT4B MGAT4C MGST3 MICALL1 MICU2 MIER2 MILR1 MINAR1 MINDY2 MINPP1 MKI67 MKNK2 MKRN2 MKS1 MLEC MLLT11 MLX MMACHC MMP12 MMP19 MMP27 MOB3B MOCS1 MOCS2 MOG MON2 MORF4L1 MOXD1 MPPED1 MRFAP1L1 MRPL15 MRPL16 MRPL17 MRPL24 MRPL3 MRPL35 MRPL42 MRPL46 MRPL58 MRPS14 MRPS18B MRPS28 MRPS30 MRPS33 MRPS35 MRPS7 MRTFB MRTO4 MSR1 MSRB2 MT1E MTA2 MTERF4 MTF2 MTHFD2 MTHFS MTMR11 MTMR4 MTOR MTR MTREX MTSS2 MUC1 MX1 MXRA5 MXRA8 MYBBP1A MYC MYCT1 MYD88 MYH7B MYL12B MYLK MYLK3 MYO15B MYO1B MYO1D MYO5A MYO7A MYO9B MYOF MYOM2 MZF1 N4BP2L1 N4BP2L2 NAA50 NABP1 NACAD NADSYN1 NAE1 NAGPA NALF1 NAP1L1 NAPG NBR1 NCAM1 NCAN NCAPD2 NCBP3 NCF2 NCKIPSD NCOR2 NCR3 NCS1 NDC80 NDNF NDUFA8 NDUFB1 NDUFB3 NDUFB5 NDUFB6 NDUFC1 NDUFS2 NEBL NELFE NELL1 NEMF NENF NEU1 NEU3 NEURL1 NEUROD2 NF1 NFATC4 NFE2 NFIC NFIL3 NFKB2 NFKBIE NFKBIL1 NGF NGRN NHEJ1 NHLH2 NIBAN1 NIPA2 NIPAL2 NIPSNAP1 NIPSNAP3B NIT2 NKIRAS2 NLGN1 NLRP3 NME7 NNAT NNT NOC3L NOCT NOL3 NOLC1 NOP10 NOP14 NOP16 NOP2 NOS3 NOTCH1 NOTCH4 NOX4 NPC1 NPM3 NPR3 NPRL3 NPTX1 NPY NQO1 NR1H2 NR2F2 NR3C2 NR5A2 NR6A1 NRAS NRDC NRG1 NRG2 NRGN NRL NRSN2 NSD2 NSD3 NSG2 NSL1 NT5C NT5E NUAK1 NUBP1 NUBP2 NUCB2 NUCKS1 NUDCD3 NUDT1 NUP133 NUP54 NUP62 NUP88 NXF1 NXF3 NXN NXPH3 NXT2 ODF2 OGFOD2 OGFRL1 OGN OIP5 OLAH OR10H3 OR12D2 OR12D3 ORAI2 ORC2 ORC3 OS9 OSBPL11 OSGIN1 OSGIN2 OXSR1 P2RX1 P2RY1 P4HA2 P4HB PABPC4 PACSIN2 PACSIN3 PAFAH1B3 PAFAH2 PAIP1 PAK3 PAK5 PALM PAN2 PANK3 PARD6A PARK7 PARP11 PATJ PAX3 PAX8 PBK PBX3 PCBP1 PCBP4 PCDH1 PCDH8 PCDHB3 PCDHGA3 PCDHGC3 PCF11 PCGF2 PCM1 PCMT1 PCNX1 PCOLCE PCSK5 PDCD1LG2 PDCD6IP PDE4A PDE8B PDGFA PDHX PDIA5 PDLIM4 PDPN PEBP1 PECR PEF1 PEMT PER1 PEX10 PEX11A PEX13 PEX16 PEX26 PEX3 PEX5L PFAS PFDN5 PFKFB2 PFKL PFKM PFKP PGAM1 PGAP1 PGD PGGT1B PGLS PGLYRP4 PGM5 PGS1 PHGDH PHIP PHKA1 PHKA2 PHKB PHKG1 PHLDA2 PHLDA3 PHTF2 PI4K2A PIAS4 PICALM PIDD1 PIGF PIK3R3 PIK3R5 PIN4 PIP4K2A PIP4K2B PIP5K1C PITRM1 PKN1 PKNOX2 PLA2G5 PLAC8 PLAG1 PLCB4 PLCL1 PLCXD1 PLEK2 PLEKHA1 PLEKHB1 PLEKHF2 PLEKHJ1 PLEKHO1 PLK1 PLOD1 PLP1 PLPP2 PLS1 PLSCR1 PLTP PMPCA PMS1 PNKP PNMA1 PNMA8A PNO1 PNPLA2 PNPLA4 POF1B POFUT1 POLA1 POLD3 POLDIP2 POLE2 POLE3 POLM POLR1E POLR2F POLR2G POLR2H POLR3E POLR3G POLR3K POMP POMT2 POP5 POPDC2 POU3F3 POU6F1 PPA2 PPARD PPARG PPAT PPFIBP1 PPIF PPIG PPIH PPM1E PPOX PPP1CB PPP1CC PPP1R11 PPP1R13B PPP1R14B PPP1R1A PPP1R37 PPP1R8 PPP2R2B PPP2R3B PPP2R3C PPP2R5B PPP4R2 PPP6R1 PPP6R2 PQBP1 PRAMEF10 PRC1 PRDM1 PRDM10 PRDM2 PRDX3 PREP PRKAA2 PRKAR1B PRKCB PRKCG PRKCH PRKCI PRKCQ PRKG1 PRKN PRKX PRLR PRMT1 PROS1 PROZ PRPF39 PRPF40A PRPF6 PRPH2 PRPS2 PRRC1 PRRG2 PRSS16 PRSS53 PRUNE1 PSAT1 PSD PSEN2 PSMA1 PSMA3 PSMA4 PSMA5 PSMB3 PSMB6 PSMB8 PSMC1 PSMC4 PSMD10 PSMD12 PSMD3 PSMD5 PSMD7 PSMD9 PSME1 PSME2 PSMG1 PTBP1 PTBP2 PTBP3 PTGES PTGES3 PTGIS PTK2B PTK6 PTPA PTPN1 PTPN12 PTPN2 PTPN4 PTPRC PTPRO PTPRZ1 PTTG1IP PUS7 PVALB PXDC1 PXMP2 PXN PYCR1 PYGB QPCT QSER1 QTRT1 R3HCC1 R3HCC1L R3HDM2 RAB11A RAB11FIP2 RAB11FIP5 RAB21 RAB26 RAB29 RAB31 RAB3GAP2 RAB40B RAB40C RAB4A RABGAP1 RABGGTB RAD50 RAD52 RAD9A RADX RALGAPA1 RALGAPB RALY RAMP2 RANBP17 RAP1GAP RAPGEF2 RAPGEF3 RAPGEFL1 RARG RARRES1 RASAL1 RASGRP1 RASL10A RASSF8 RB1CC1 RBBP4 RBBP7 RBCK1 RBKS RBM23 RBM41 RBM48 RBM6 RC3H2 RCBTB2 RCN1 RDH11 REEP5 RELA RELB REV3L RFC2 RFNG RFWD3 RFX3 RGS16 RGS19 RGS7 RHBDL1 RHCE RHOA RHOT1 RIN2 RIOK3 RIPK1 RIT2 RLF RLIG1 RMDN3 RMI1 RMND5B RNASEH2A RNF10 RNF103 RNF11 RNF111 RNF123 RNF138 RNF187 RNF19A RNF208 RNF216 RNF38 RNF39 RNF4 RNF40 RNF8 ROGDI RPA1 RPA3 RPGR RPIA RPL18 RPL23A RPL26L1 RPL27 RPL28 RPL29 RPL30 RPL31 RPL32 RPL36AL RPL39L RPL41 RPN1 RPN2 RPP30 RPP38 RPRD1A RPS13 RPS14 RPS2 RPS24 RPS29 RPS3 RPS4X RPS6KA2 RPS6KA3 RPS6KA6 RRAGB RRAGD RRBP1 RRN3 RRP1B RRS1 RSAD1 RTCA RTN1 RTRAF RUNX2 RUVBL2 RWDD1 RXYLT1 RYBP RYR2 S100PBP SACK1E SACM1L SACS SAE1 SAFB2 SAMD14 SAMD4B SAMSN1 SAP18 SAP30 SARAF SART1 SATB1 SC5D SCAMP1 SCAPER SCARF1 SCCPDH SCG2 SCG5 SCN1A SCN4A SCNN1D SCP2 SCRG1 SCRIB SCRN1 SCYL3 SDAD1 SDF2L1 SDHB SDR39U1 SDS SEC11A SEC13 SEC23IP SEC24A SEC61A1 SEC61G SEH1L SEL1L SEL1L3 SELENOT SELENOW SELL SEMA3C SEMA6B SEMA6C SEMA6D SENP3 SERGEF SERP1 SERPINB13 SERPINB4 SERPINB6 SERPINB9 SERPINH1 SERTAD2 SERTAD3 SESN1 SETD5 SETD6 SF3A3 SF3B2 SFMBT1 SFSWAP SFXN1 SGCB SGCD SGK1 SGPL1 SH3GL2 SH3GL3 SHC1 SHFL SHLD2 SHOX2 SHQ1 SHROOM2 SIDT1 SIGLEC7 SIGMAR1 SIKE1 SIL1 SIM1 SIRT4 SIRT7 SIVA1 SKIC2 SKIC8 SKP2 SLBP SLC12A5 SLC12A8 SLC15A3 SLC16A2 SLC19A2 SLC1A2 SLC1A3 SLC1A4 SLC20A2 SLC24A3 SLC25A14 SLC25A15 SLC25A32 SLC25A44 SLC25A46 SLC27A3 SLC27A6 SLC28A3 SLC2A11 SLC2A6 SLC33A1 SLC35A3 SLC35D2 SLC37A4 SLC38A10 SLC38A7 SLC39A4 SLC43A3 SLC6A11 SLC7A1 SLC7A11 SLC9A1 SLC9A6 SLCO3A1 SLIT3 SLITRK3 SLK SMAD3 SMAD4 SMAD9 SMARCA1 SMARCC1 SMARCD2 SMARCE1 SMC2 SMC4 SMG9 SMIM7 SMNDC1 SMPX SMS SMUG1 SMURF1 SNAI1 SNAI2 SNAP25 SNAP29 SNAPC4 SNCA SNCB SNCG SNPH SNRNP70 SNRPA SNRPA1 SNRPD1 SNRPF SNRPG SNTB1 SNU13 SNX16 SNX17 SNX19 SNX6 SOCS3 SOD1 SOD2 SORBS1 SORBS2 SORBS3 SORD SORL1 SOS2 SOX12 SOX17 SOX18 SOX2 SOX21 SOX3 SP4 SPAG4 SPAG5 SPATA2 SPATA7 SPATS2L SPCS1 SPOP SPP1 SPR SPRR1B SPSB1 SPSB3 SPTB SPTBN1 SPTBN5 SPTLC2 SQOR SRCAP SREK1IP1 SRI SRP9 SRPK1 SRPRB SRRD SRRT SRSF3 SSBP2 SSNA1 SSR1 SSR4 SSRP1 SSX7 ST18 ST3GAL1 ST6GALNAC2 ST7 ST8SIA3 ST8SIA4 ST8SIA5 STAM STAMBP STAT1 STAU1 STEAP1B STIMATE STK10 STK39 STMN1 STON1 STRAP STT3A STUB1 STX12 STXBP1 STXBP5L STYK1 SULT1A1 SUPT20H SUPT7L SUSD4 SUSD6 SVEP1 SYK SYMPK SYNCRIP SYNE1 SYNE2 SYNJ2 SYNPO SYNRG SYP SYPL1 SYT5 TACO1 TAF1 TAF10 TAF1B TAF5L TAF6 TARBP2 TAS2R16 TASL TASOR2 TBC1D10B TBC1D17 TBC1D2 TBC1D4 TBC1D5 TBL1X TBP TBR1 TBX5 TBX6 TCEAL2 TCEAL4 TCF20 TCF25 TCN1 TCN2 TCTA TCTN1 TDP1 TEAD3 TEF TENT5C TEP1 TERT TESK2 TET3 TEX261 TEX264 TF TFAP4 TFB2M TFCP2L1 TFG TFIP11 TGDS TGFBR2 TGIF1 TGM2 TGS1 THAP10 THEMIS2 THOC2 THRA THTPA THY1 TIMM13 TIMM17A TIMM17B TIMM22 TIMM23 TIMM8B TIMP2 TIMP4 TLL2 TLR3 TLR6 TLR8 TM4SF5 TMBIM1 TMC6 TMED1 TMED2 TMED3 TMED9 TMEM106C TMEM120B TMEM132A TMEM147 TMEM151B TMEM168 TMEM183A TMEM185B TMEM208 TMEM230 TMEM33 TMEM35A TMEM50A TMEM53 TMEM59L TMEM74B TMEM8B TMEM9B TMOD3 TMPO TNF TNFAIP3 TNFRSF10B TNFRSF14 TNFRSF17 TNFRSF1B TNFSF15 TNIP1 TNNI3 TNNI3K TNRC6B TNS4 TOM1 TOP2A TOP2B TOP3B TOR1AIP1 TOR3A TOX3 TP53AIP1 TP53I11 TP73 TPD52L2 TPMT TPO TPRA1 TPRKB TPSB2 TPX2 TRA2B TRAF1 TRAF6 TRAP1 TRAPPC11 TRAPPC14 TRAPPC4 TRAPPC6A TRIM22 TRIM28 TRIM5 TRIM62 TRIM8 TRIP4 TRIP6 TRMT11 TRMT2A TRMU TRNAU1AP TRO TROAP TRPM1 TRPV4 TSC1 TSC22D3 TSEN2 TSKS TSPAN14 TSPAN4 TSPAN7 TSPOAP1 TSPYL4 TSR1 TSR3 TTC12 TTC13 TTC17 TTC3 TTF2 TTLL12 TTLL5 TTLL7 TTYH1 TUBA1B TUBB TUBG1 TUFM TUFT1 TULP4 TUSC3 TWF2 TXNDC15 TYROBP TYW2 U2AF1 U2AF2 UAP1 UBA2 UBA5 UBA52 UBAC1 UBE2B UBE2C UBE2G1 UBE2G2 UBE2J1 UBE2S UBE3A UBE4A UBN1 UBOX5 UBR2 UBXN2B UCHL1 UCK2 UEVLD ULK1 UNC13A UNC5B UNC5C UNC93A UNG UPK1A UQCC1 UQCR10 UQCRC2 URB1 URGCP UROD USP1 USP12 USP15 USP18 USP20 USP27X USP46 USP47 USP48 USP7 UTP25 UTRN UVRAG UXT VAPA VAT1 VAV2 VAV3 VBP1 VCAM1 VCP VCPIP1 VDAC2 VDAC3 VEGFB VGF VGLL4 VIP VIPR1 VNN1 VPS11 VPS13B VPS35 VPS37C VPS4B VRK1 WAC WBP4 WDCP WDR1 WDR12 WDR19 WDR3 WDR44 WDR45 WDR46 WDR59 WDR7 WDR73 WDR82 WDTC1 WFDC1 WIPF2 WIPI2 WRAP73 WT1 XCL1 XPO1 XPO6 XPO7 XRCC5 XYLT2 YPEL5 YTHDC1 YTHDC2 YTHDF2 YWHAB YWHAQ ZBED2 ZBED5 ZBP1 ZBTB1 ZBTB10 ZBTB22 ZBTB3 ZBTB35 ZBTB43 ZBTB5 ZC3H12A ZC3H13 ZCCHC10 ZCCHC14 ZCCHC24 ZDHHC24 ZDHHC7 ZFAND6 ZFC3H1 ZFR2 ZFTRAF1 ZFYVE21 ZFYVE9 ZHX2 ZKSCAN3 ZKSCAN4 ZKSCAN8 ZMYM1 ZMYM4 ZMYND10 ZMYND8 ZNF10 ZNF117 ZNF124 ZNF132 ZNF136 ZNF143 ZNF174 ZNF180 ZNF184 ZNF215 ZNF225 ZNF250 ZNF276 ZNF304 ZNF318 ZNF391 ZNF394 ZNF415 ZNF44 ZNF440 ZNF442 ZNF451 ZNF460 ZNF484 ZNF500 ZNF532 ZNF550 ZNF557 ZNF562 ZNF586 ZNF592 ZNF669 ZNF696 ZNF710 ZNF74 ZNF770 ZNF79 ZNF804A ZNHIT3 ZPR1 ZSCAN9 ZSWIM8 ZZEF1
